Paper: PMC8464315
Gene lists read by software from the paper's tables and supplementary files (Rummagene). Names were converted to human gene symbols, whatever the organism studied; row order is not kept.

Column: cmar-13-7339.nxml--Gene
Caption: for the quantitative real-time reverse transcription polymerase chain reaction (qRT-PCR) experiments are listed in **Table 1**  qRT-PCR Primers Used in the Studyβ-actinIL-2IL-10IL-12TNF-αTGF-βIFN-γCXCL1CXCL9CXCL10MMP-2MMP-9VEGF
Genes (8): CXCL1, CXCL10, CXCL9, IL10, IL2, MMP2, MMP9, VEGFA
